Paper: PMC8906588
Source: Rummagene, which extracts columns of genes from supplementary tables. Genes are given as human symbols even where the study used another organism, and not in the table's order.

Column: pone.0265094.s002.xlsx-Table_2-Unnamed_4
Caption: Proteomic data.Figure shows raw proteomic data set.(XLSX)  Click here for additional data file
Genes (116): A1BG AFP AHSG AIFM1 ALB ALDH1A1 AMBP APOA1 APOA2 APOC3 APOH APP ATP2B1 B2M C3 C4A CAP1 CAPZB CAT CCT8 CFB CFI CFL1 CLSTN1 CLTC CLU COL3A1 CST3 DAG1 ECH1 ECHS1 EEF1A1 EEF2 ENO1 F2 FABP5 FETUB FGA FGF10 GAPDH GC GDI2 GLUD2 GPR142 GSTP1 H2AC14 H4C1 HBA1 HPX HSPA1A HSPA5 HSPA8 HSPD1 HSPG2 ID1 IDH1 IGFBP2 IGL INS ITIH2 ITIH4 LAMA1 LAMA5 LAMB1 LAMB3 LAMC1 LDHA LDHB MMP7 MVP MYH9 MYL12A MYL6 MYO18B NBEAL2 NEB OLFM4 ORM1 P4HB PDIA3 PDIA6 PF4 PFN1 PGC PGK1 PKM PLEC PNLIPRP2 PPIA PRDX2 PRDX3 PRDX5 PRDX6 PRMT5 PRSS2 PSAP PTN RPLP1 RPS12 RUFY3 SCN2A SERPINA1 SERPINC1 SERPINF1 SERPINH1 SPINK1 SVEP1 TCP1 TF THBS1 TKT TUBB TXN VCAN VCP YWHAZ

Column: pone.0265094.s002.xlsx-Table_3-Unnamed_2
Caption: Proteomic data.Figure shows raw proteomic data set.(XLSX)  Click here for additional data file
Genes (30): A1BG AFP AHSG ALB AMBP APOA2 APOH C4A CFB COL3A1 EEF1A1 F2 FETUB FGA FGF10 GC ID1 INS ITIH2 ITIH4 LAMC1 NBEAL2 PF4 PRMT5 SCN2A SERPINA1 SERPINC1 TF TMSB10 TUBB

Column: pone.0265094.s002.xlsx-Table_4-Unnamed_2
Caption: Proteomic data.Figure shows raw proteomic data set.(XLSX)  Click here for additional data file
Genes (91): AHSG AIFM1 ALB APOA1 APOC3 APOH APP B2M C3 CAPZB CAT CCT8 CFB CFI CFL1 CLSTN1 CLTC CLU CST3 ECH1 ECHS1 ENO1 FABP5 FGA GAPDH GC GDI2 GLUD2 GPR142 GSTP1 H2AC14 H2BC13 H4C1 HPX HSPA5 HSPA8 HSPD1 HSPG2 ID1 IDH1 IGFBP2 IGL INS ITIH4 LAMA1 LAMA5 LAMB1 LAMC1 LDHA LDHB MMP7 MVP MYH9 MYL12A MYL6 MYO18B OLFM4 ORM1 P4HB PDIA3 PDIA6 PFN1 PGC PGK1 PKM PLEC PNLIPRP2 PPIA PRDX2 PRDX3 PRDX5 PRDX6 PRSS2 PSAP PTN RPLP1 RPS12 RUFY3 SERPINA1 SERPINC1 SERPINF1 SERPINH1 SPINK1 TCP1 TF THBS1 TKT TXN VCAN VCP YWHAZ
